Paper: PMC5764389
Gene lists read by software from the paper's tables and supplementary files (Rummagene). Names were converted to human gene symbols, whatever the organism studied; row order is not kept.

Column: aging-09-2504-s007.xlsx-eqtl_summary-Gene; aging-09-2504-s006.xlsx-Sheet1-Unnamed_6
Caption: of genes in multiple tissues, such as whole blood [15], using the FUMA tools [1**6**]
Genes (45): ACYP1, ADAMTS7, ALDH2, AMIGO1, APOC1, APOE, CDKN2B, CELSR2, CHRNA2, CHRNA3, CHRNA5, CHRNB4, CTSH, CUX2, DLST, EIF2B2, ELAPOR1, EPHX2, FCF1, FES, FURIN, HECTD4, HYKK, IREB2, LPA, LTBP2, MAN2A2, MAPKAPK5, MLH3, MORF4L1, NECTIN2, NEK9, PGF, PHETA1, PPP1R37, PSMA4, PSRC1, RPS6KL1, SH2B3, SLC22A1, SLC22A3, SORT1, TOMM40, VPS33B, YLPM1

Column: aging-09-2504-s003.xlsx-Sheet1-Unnamed_6
Caption: below, but only the CAD-associated loci were associated (p<5×10−8) with parent's lifespan (Figure 2; **Supplementary Table 2**)
Genes (22): ABO, APOC1, APOE, BSND, CELSR2, CHRNA3, CHRNA5, DPP4, F5, FADS1, FOXO1, FOXO3, FTO, KCNT2, LPA, LPL, MSANTD1, NPIPB8, PLPP3, SERINC2, SNX29, TRAIP

Column: aging-09-2504.nxml--Gene
Caption: other traits for promising candidates for future work and identified 12 independent signals (Table **3**)  Variants implicated in disease and trait GWAS that were associated with parents' attained age at near genome wide significance (p>1×10−8 but p<1*10−5)DCLRE1BIL6RKCNK3BCL11ASHROOM3HIST1H2BF … HIST1H4ERNASEH2C … AP5B1ARHGAP42SMARCA4 … LDLRLDLRPGPEP1
Genes (8): ARHGAP42, BCL11A, DCLRE1B, IL6R, KCNK3, LDLR, PGPEP1, SHROOM3

Column: aging-09-2504-s006.xlsx-Sheet1-Unnamed_3
Caption: were associated, including 8 of the 10 nearest genes to the variants identified above (**Supplementary Table 5**)
Genes (46): ACYP1, ADAMTS7, ALDH2, AMIGO1, APOC1, APOE, CDKN2B, CELSR2, CHRNA2, CHRNA3, CHRNA5, CHRNB4, CTSH, CUX2, DLST, EIF2B2, ELAPOR1, EPHX2, FCF1, FES, FURIN, HECTD4, HYKK, IREB2, LPA, LTBP2, MAN2A2, MAPKAPK5, MLH3, MORF4L1, NECTIN2, NEK9, PGF, PHETA1, PPP1R37, PSMA4, PSRC1, RPS6KL1, SARS1, SH2B3, SLC22A1, SLC22A3, SORT1, TOMM40, VPS33B, YLPM1
